Paper: PMC12539237
Gene lists read by software from the paper's tables and supplementary files (Rummagene). Names were converted to human gene symbols, whatever the organism studied; row order is not kept.

Column: mmc7.csv--gene_normalized
Genes (263): ACADSB, ACAT1, ACO1, ACOT7, ACTG1, ACTN1, ACTN2, ACTN4, ACTR3, ADI1, AFAP1L2, AHCYL2, AKR1C1, ALB, ALDH1A1, ANPEP, ANXA1, ANXA2, ANXA5, APEX1, APLP1, AQP1, ARHGDIB, ARPC3, ARRB1, ASS1, ATIC, ATP1A1, ATP6AP1, ATP6V0D1, ATP6V1A, ATP6V1E1, BCR, C3, CA3, CAB39, CALR, CAP1, CASQ2, CAT, CBR1, CCT6A, CD59, CDK1, CDK2, CDK5, CFL1, CKB, CKM, CKMT2, CNDP2, CNN1, CNP, COMT, COPA, COTL1, CPSF1, CRIP2, CRK, CRKL, CRYZ, CSTB, CTNNA1, CTNNB1, CTPS2, CYCS, DCXR, DDB1, DDX17, DDX39B, DDX3X, DDX46, DHTKD1, DLD, DNAJB1, DNMT1, DYRK1A, ECI2, EFTUD2, EGFR, EIF1, EIF1AX, EIF3A, EIF3M, EIF4B, EIF4EBP1, ELMO2, ENO1, ENO2, EPB41, EPB41L3, EPHA2, ERP29, ETS1, EZR, FBP1, FEN1, FGG, FH, GART, GBE1, GBP1, GFAP, GJA1, GLRX, GLS, GLUD1, GLUL, GMDS, GNPDA1, GOT1, GOT2, GPD1L, GSDMD, GSTA1, GSTM3, GSTP1, H2BC18, HADHB, HBA1, HBB, HCK, HDHD2, HNRNPC, HNRNPF, HNRNPH1, HNRNPH2, HNRNPL, HSP90AB1, HSPA1B, HSPA8, HSPB1, HSPD1, HSPE1, IDH1, IFIT5, IGF1R, IMPDH2, IQGAP1, ITGB4, JUP, KCTD12, KIF13B, KLC1, KRT14, KRT5, LANCL1, LCP1, LDHB, LGALS7, LMNB1, LSS, LTA4H, LTF, LTV1, LYN, MAGOHB, MAPK1, MAPK13, MAPK14, MARK3, MB, MBP, MCTS1, METTL3, MSN, MTREX, MX1, MYL3, MYLK, NAMPT, NANS, NAPRT, NCK1, NCK2, NDUFA9, NHLRC2, NIBAN2, NME3, NPM1, PACSIN1, PARD3, PDIA4, PDPK1, PDS5B, PEA15, PEBP1, PECAM1, PEPD, PFKP, PFN1, PGAM1, PIGK, PIK3CD, PIK3R1, PIK3R2, PKM, PKN2, PLS3, POLR3A, PPL, PPP1R12A, PPP3CA, PRKAB2, PRKCA, PRKG1, PRP4K, PSMA2, PTBP1, PTK2, PTPN1, PTPN11, PTPN6, PYGB, PYGL, PYGM, RAB1A, RAB1B, RAN, RBMX, RIDA, RIPK2, RPA1, RPS2, RPS6KA3, RS1, S100A11, SCP2, SEPTIN7, SF3A1, SF3B3, SHMT1, SLC4A1, SLK, SND1, SNRNP70, SNRPC, SNW1, SOD2, SRC, SRSF8, SSBP1, STAT3, SYT1, TIPRL, TPM1, TPPP3, TPSB2, TRIM25, UGP2, VCL, VIM, VPS35, VTN, WARS1, WEE1, XRCC6, YWHAB, YWHAE, YWHAG, YWHAQ, YWHAZ, ZC3HAV1

Column: mmc7.csv--gene_hugo_id
Genes (185): ACAT1, ACOT7, ACTG1, ACTN1, ACTN4, ADI1, AFAP1L2, AKR1C1, ALB, ALDH1A1, ANPEP, ANXA1, ANXA2, ANXA5, APEX1, APLP1, AQP1, ARHGDIB, ARRB1, ASS1, ATIC, ATP6AP1, BCR, C3, CA3, CAB39, CALR, CAP1, CAT, CCT6A, CD59, CDK1, CDK2, CDK5, CFL1, CNDP2, CNN1, COMT, COPA, COTL1, CPSF1, CRIP2, CRK, CRKL, CSTB, CTNNA1, CTNNB1, CYCS, DCXR, DDX17, DDX39B, DDX3X, DDX46, DHTKD1, DNAJB1, DNMT1, DYRK1A, EFTUD2, EGFR, EIF1AX, EIF3A, EIF4B, EIF4EBP1, ENO1, ENO2, EPB41, EPB41L3, EPHA2, ERP29, ETS1, EZR, FBP1, FEN1, FH, GART, GBP1, GFAP, GJA1, GLRX, GLS, GLUD1, GLUL, GOT1, GSDMD, GSTM3, GSTP1, HADHB, HBB, HCK, HNRNPC, HNRNPH1, HNRNPL, HSP90AB1, HSPA1B, HSPA8, HSPB1, HSPD1, IDH1, IFIT5, IGF1R, IMPDH2, IQGAP1, ITGB4, JUP, KCTD12, KRT14, KRT5, LANCL1, LCP1, LDHB, LMNB1, LTF, LYN, MAPK1, MAPK14, MARK3, MCTS1, METTL3, MSN, MTREX, MX1, MYLK, NAMPT, NCK1, NDUFA9, NIBAN2, NPM1, PARD3, PDIA4, PDPK1, PDS5B, PEA15, PEBP1, PECAM1, PFKP, PFN1, PGAM1, PGK1, PIK3CD, PIK3R1, PIK3R2, PKM, PKN2, PLS3, PPL, PPP1R12A, PPP3CA, PRKCA, PRKG1, PTBP1, PTK2, PTPN1, PTPN11, PTPN6, PYGL, RAB1A, RAB1B, RAN, RBMX, RPA1, RPS6KA3, S100A11, SEPTIN7, SF3B3, SHMT1, SND1, SNRPC, SOD2, SRC, STAT3, SYT1, TIPRL, TPM1, TPPP3, TRIM25, VCL, VIM, VPS35, VTN, WARS1, WEE1, XRCC6, YWHAE, YWHAG, YWHAZ
